Paper: PMC4403731
Source: Rummagene, which extracts columns of genes from supplementary tables. Genes are given as human symbols even where the study used another organism, and not in the table's order.

Column: v1.xml-Table_2-Unnamed_0
Genes (8): CD40LG, HIF1A, IL2, IL4, INSR, OGA, PPARG, TP73

Column: v1.xml-Table_2-Media
Genes (10): FOXO1, HGF, HNF4A, IFNG, NFE2L2, OSM, RAF1, TGFB1, TNF, TP53
